Paper: PMC6095912
Source: Rummagene, which extracts columns of genes from supplementary tables. Genes are given as human symbols even where the study used another organism, and not in the table's order.

Column: 41598_2018_29708_MOESM4_ESM.xlsx-SupTable3-Supplementary_table_3_Differentially_expressed_genes_in_MDAMB468_cells_exogenously_expressing_miR-342-3p
Caption: matrix organization, gamma acid transports, fatty acid metabolism and cellular metabolism (Fig. 3a, Table **S3**)  Supplementary table 3
Genes (118): GABARAPL1, CD274, ETV1, ENOX1, H3C7, L3MBTL4, ELOVL4, APLF, DRAM1, ANOS1, C2orf15, GLIPR1, PXDN, HAS2, EPB41L2, SPATA31G1, TNFAIP6, KRT6A, NR2F2, NEXN, HERC5, ATP13A5, BNIP3, CALHM5, RCAN2, AHNAK2, LOXL2, NIBAN1, FGB, SLC25A21, ZNF610, HSPA4L, OR5P3, PYROXD1, H2AC4, IGFBP5, DDIT4, MGAM, H4C15, HDAC9, ARL4C, SIDT1, H4C14, SPIC, IRAK3, H2BC3, VIM, HEPHL1, AKR1B10, H2BC9, SLC16A1, ARRDC4, P4HA2, IL13RA2, FAM161A, H2AC20, KMO, SLC1A4, SERPINB8, H2BC12, H2AC14, MMP7, ZNF699, AREG, NRK, P4HA1, TNC, FGG, ELOVL2, RRAGD, ULBP2, F8, MXRA7, KATNAL1, SERPINB3, TMPRSS11E, CEACAM6, SLITRK6, EML6, H3C4, ELOVL6, FADS1, KRT6B, SPRR2A, LAMB3, DNAH14, ZBED8L, ELOVL7, PDE4B, RNF125, H2AC21, TAS2R16, SAA4, PCDHB14, DPP4, ACSL4, H3C2, SULT1E1, SLC36A4, SERPINB7, BICC1, CRACR2A, PGCKA1, ZNF770, MALL, CLGN, GDA, ACP3, LZTFL1, DOCK11, PRKAR2B, GAGE12C, VNN1, H2AC15, FADS2, H2BC14, H4C2, SPC24

Column: 41598_2018_29708_MOESM5_ESM.xlsx-Low_Vs_High_Romero-Table_S4_Diferentially_expressed_genes_between_tumors_down-modualting_N_24_vs_up-modulating_N_24_miR-342-3p
Caption: amino acid biosynthesis and cell junction organizations in at least two tumor cohorts (Table **S4**)  Supplementary table 4
Genes (304): AURKB, INTS3, LCP2, ITM2A, DDA1, LTB, NUDT5, ELAVL1, GRHL1, LDOC1, PTPRC, PECAM1, DHCR7, GPR18, CARD16, HLA-DPB1, P2RY10, TSTD1, NES, LAX1, TRAF3IP3, MPEG1, PIP4K2A, HLA-DOA, FCMR, PLOD1, GPI, HLA-DQB1, ZDHHC9, SCAMP3, IKZF1, TFEC, SRGN, MS4A6A, SEPHS1, IRF8, SAMSN1, ARPC1A, RSU1, DOCK11, ACTL6A, DOCK7, MET, PYHIN1, SMG5, CXCL13, PNP, EPSTI1, RUVBL1, ADAMDEC1, PCED1B, NFATC2, TFAP2C, CD79A, DENND2D, CLEC2D, PGM1, CD27, PITRM1, GLCCI1, NAXE, IL2RG, CTSS, CSF2RB, DOCK10, SLAMF8, NCKAP1L, EVL, HLA-DMB, FYB1, CD3G, SLC16A1, NET1, HLA-DPA1, KLRB1, C16orf54, PLA2G2D, HK2, PRKCSH, CST7, CIART, LYZ, SPOCK2, TUBB2A, ZEB2, PODXL2, ST8SIA4, P2RY14, CTLA4, ADAM28, C3AR1, SLC6A8, NKG7, SP110, ZBED2, SELL, IL10RA, CITED4, ARHGAP15, CD3D, GZMA, RESF1, CYLD, STAM, ENPP2, FARSB, RAC2, HSPA1B, SLFN12L, BAIAP2L1, PTPN22, TENT5C, CD2, PRKCB, ITGAL, PFDN2, MS4A7, EVI2A, JAK2, SMAP2, SLC25A39, GTPBP4, ANGPTL1, EMB, CCT5, JAML, PIK3CG, GIMAP8, ICOS, XBP1, MCM10, SLAMF6, PLEK, TUBG1, GIMAP4, LTBR, FHIP1A, HACD1, AKAP1, SP140, IRF4, AOAH, SP100, PFKP, CD22, JAK3, CCDC69, LTAP1, CDC34, MDH2, MS4A1, LTV1, BIRC3, CXCL9, PLXNA3, MYCBP2, CD37, GPR174, F2RL2, SAMD9, LPAR6, PTPRCAP, ADD3, IFNG, C1orf162, CD4, PLXNC1, CCL4L1, SSR2, GAPDH, YIPF2, CD3E, INPP5D, ITGA4, NPY1R, CD52, FAM171A1, CD180, BIN2, CASP10, TTLL12, ADA2, GIMAP7, IL7R, CD96, RIPOR2, CD48, DOCK8, TNFRSF17, RAVER2, CD69, CUTA, PRMT5, CD86, TPI1, SEL1L3, FGL2, TAGAP, RAB8B, KLRC4-KLRK1, SASH3, ENO1, MRPL24, PARP15, CMKLR1, NUF2, ACAP1, GIMAP2, P2RY13, TNFRSF12A, CCL5, FOXP4, PAG1, IGLL5, CDC42SE2, UBQLN4, IKZF3, CCR2, PGK1, CCNB1, LARP4B, AKNA, SELPLG, DOCK2, MZB1, GZMK, AIF1, CYTIP, CCL19, CD38, MRPL37, PARP8, CCR1, JCHAIN, RHOH, TRIP13, ARAP2, STEAP3, KIF2C, CDC123, STAP1, PARD3, CASP1, ILF2, KCNA3, CDC20, APOBEC3C, RASSF5, FNBP1, TCF4, MX2, SYT7, WIPF1, GMFG, ABCA6, SVIL, ANKRD44, CD6, HSPA1A, OR56B1, SNAI1, PTGDS, CD53, XPO5, PDCD1LG2, GZMH, LY96, GPR183, UBE2S, LPCAT1, IGSF6, DHTKD1, SAMD9L, EVI2B, DYNLRB1, PLK1, HCST, TAGLN2, STK17B, TRANK1, PRKDC, TMEM54, APOO, HSD17B10, SLAMF7, AP1M2, CST3, PTGER4, SIDT1, EAF2, GBA1, PRDM1, UQCRHL, WRNIP1, SSRP1, RNASE6, ATP8A1, FAXC, ABI3BP, GIMAP1-GIMAP5, GPR65, APOBEC3G, HCLS1, CD84

Column: 41598_2018_29708_MOESM5_ESM.xlsx-Low_Vs_High_Metabric-Diferentially_expressed_genes_between_tumors_down-modualting_N_44_vs_up-modulating_N_44_miR-342-3p
Caption: amino acid biosynthesis and cell junction organizations in at least two tumor cohorts (Table **S4**)  Supplementary table 4
Genes (911): SERPINB5, TCEA1, NCF4, SLA2, ATL2, PON3, PERP, ELF3, LTBR, AMTN, KEL, SP110, IGFLR1, DHRS9, DCSTAMP, CRYAB, S100P, CD7, ARHGAP4, SEL1L3, EFHD1, SPR, SAP25, SELL, H2BC12, PLCL2, MVP, PRDM1, FKBP4, CTSV, SH2D3C, VPREB3, CYBC1, CRB3, DYRK2, NRROS, TENT5B, FOXN3, MGAT1, TIPRL, CD84, SERTAD4, SYT11, SLC25A4, VAMP1, SERINC2, PRKCH, S100A10, GZMH, IFFO1, C1orf116, IL17RB, TFB2M, LILRB3, FAM107B, ACAP1, HFE, RAPGEF1, CSF1R, OGT, PLEKHO2, IMPA2, PXDN, PRPSAP1, NAPSA, TFAP2C, RARRES2, ISG20, TCIRG1, MAP1A, HLA-DMB, MCM4, FGL2, PNOC, MYO1G, FGD2, GBP5, STAT2, WAS, ANXA2, RAB37, CDK6, CD6, GZMB, SFN, ADAM9, ABI3BP, STC1, UBE2T, PSME1, CYSLTR1, CSN3, EHF, IL16, HLA-DOA, ACAN, ARHGDIB, TRA, FBN3, SIPA1, SDC4, CETP, SP140, RAC2, PPP3CB, PIK3CD, TNFRSF4, SLC2A1, TBC1D10C, IL18R1, PCNX1, VLDLR, HLA-E, IRF7, C1orf54, TUFT1, MANSC1, ARF4, HCST, TPM2, GOLGA8B, ADRB2, CHKB, TRIM29, CEBPA, GPX3, ABI3, CYFIP2, KRT80, DAB2, SMAP2, ZNF831, LBH, ALPL, FBP1, FCER2, GRTP1, BAMBI, CD3E, S1PR4, DCANP1, H1-2, SSH2, KLRD1, PACSIN1, H2AC6, BNIP3, BCL11B, FZD7, TMEM79, SSR2, BATF, HORMAD1, KCNK1, SFRP1, STAT5A, TESPA1, MATK, SRP9, PTGDS, DEF6, CTNNB1, RHBDF1, SAMSN1, C1QA, GOLT1A, STK4, MX2, LSR, GNLY, CCDC32, CYTIP, CAPN3, GPR37, KDF1, CDK12, GPAA1, THEMIS, MRPS35, CD2, UGCG, TGM2, CCND2, CLDN5, LPAR1, MOB3A, SOX4, ICAM2, PIM2, CLDN1, SPINT1, CAMK1G, ATP2C1, KRT8, TRIM2, MAL, TRAF5, PLS3, MMP9, STX11, TBXAS1, PXMP2, MFGE8, NCKAP1L, PPP1R14C, CXCR3, REC8, TNFSF13, OCLN, KLHL3, LGALS9C, PGRMC1, GPT2, SEMA4D, EVI2B, RASSF2, CD86, BTN3A2, DOCK8, KRT19, RAB25, IQGAP2, CCL5, PLPP2, CCL19, TACSTD2, GPR65, RPL34, MYCBP2, DPEP2, AACS, MGP, GPSM3, CA2, HEBP2, CCM2, RESF1, CTSH, ASNS, H2AC25, NIBAN2, IGSF6, VAMP5, DCAF6, HLA-DRA, PFN2, DOCK10, ADAM7, NCKAP1, CD247, SPINT2, IL21R, SLC7A7, DSC2, ETS1, CD5, APOBEC3G, MAF, TLR8, GGA2, RAB8B, LY86, LAPTM5, XAF1, TAGLN, DNAL4, SLC9A9, RNASET2, SYNE3, KIAA0513, IRX5, FNBP1, JADE2, IFITM1, SLC3A2, PVRIG, PTTG1IP, KRT18, SRGN, GPR18, GZMA, FCHSD2, COBL, ARHGAP45, ZDHHC9, DOCK11, SH3BP4, ARHGEF3, NFS1, PLCB2, TGIF1, PDIA6, STX19, CD38, STAB1, LRRC1, KRT17, ZEB2, ITGB2, ANXA3, TMSB15B, MGST1, MTFR1, PTPRCAP, CD1C, STAMBPL1, HSD11B1, UAP1, ROPN1B, ALDH1A1, PSMB9, MAP7, TMEM119, BTLA, PAG1, P2RY10, SLAMF1, PMEPA1, TPK1, CXCR6, KHDRBS3, SLC15A3, FERMT3, KANK1, TRAF3IP3, RASSF5, AP1S1, DOK2, GIMAP5, PLCG2, MVB12B, ENPP2, RYK, ACSL5, POLR2A, VGLL1, FUCA1, KCNS3, CAV2, INPP5D, KLRG1, FCMR, HACD1, PARP10, IRX3, TYROBP, IFI44L, GALM, CTSC, C1QB, KLHL6, CD79A, IL2RG, ZNF671, IRF8, RAB33A, SLC44A3, IRF6, PDPN, COXFA4L2, PTPN7, TPI1, CRACR2B, ICOS, PARP12, SLC35A2, GPHRA, BTG3, PGM1, AIM2, HES1, TRAT1, BTN3A3, CYTH1, PDCD1, MCOLN2, BTN3A1, CXADR, TFAP2A, IFI16, UCK2, SASH3, GRAP, RFTN1, IL7R, PPM1H, PDZK1IP1, EMP1, LAT, EFHD2, ALOX5, IGSF3, TXNIP, TSPAN6, CXCL9, BIN1, SMAGP, ZCCHC24, ARHGEF6, PRSS8, TBC1D2B, PECAM1, FCN1, ZNG1A, RASSF4, CD53, HCLS1, FOXO1, HLA-DOB, IRAG2, PIP4K2A, DSG1, PGK1, PSTPIP1, PPP1R16B, LRRC42, CD69, TNFRSF12A, TMEM132A, LRRC75B, TMEM14A, SUGCT, LFNG, RUNX3, MAL2, PRDM8, DSTN, ABCA7, SOCS1, NIN, OASL, GMIP, CLIP3, TMEM45A, PLA2G7, ODAM, NELL2, ALDH2, ICAM3, KRT15, DSP, TCF4, ADM, APOBEC3F, PLOD2, CA9, ST6GALNAC4, PON2, GRHL2, SORBS2, RAPGEF6, UCP2, EOMES, KLF2, FOXD1, CARMIL2, VAV1, BASP1, WEE1, STK10, SPOCK2, IFNG, CHST7, PSME2, PCED1B, GGH, EPSTI1, ACKR1, SLC39A6, PLEKHO1, PRKCB, RPL6, LEF1, IRF9, APOBEC3H, ROPN1, GBP2, DLX5, MRPL15, STAT1, ANXA2R, CCR7, EBF1, CD74, PTGER4, DHX58, SUSD3, GSDMD, NAMPT, PARP14, AFMID, PPP1R13L, SLC12A2, CD3D, ITPR1, CMTM8, ATP1B1, HLA-DPB1, TPD52L1, TTYH1, TSPAN7, BTG2, SDC1, NLRC5, C1QC, BAIAP2L1, CCR6, MBOAT1, MICAL1, SLCO2B1, RBP5, SLC25A37, CCL21, PATL2, NECTIN4, CGN, TNFRSF13B, CACNA1I, TGFBR2, NHSL3, BLK, RCN2, SH3BGRL3, NPIPB3, DPT, VGLL4, ANKRD29, VCAM1, MYO1F, LRRN3, SLFN11, CXCL13, CD8A, WIPF1, CHN1, STEAP3, TOX2, AKNA, RGS18, CLDN7, ZAP70, GARIN5A, GIMAP4, SCIMP, FOXN2, C2, SAMD3, TMEM176A, ADA, FGD3, EGFL6, CKS1B, HOMER2, TRPV2, GGT6, ARMH1, TSHZ2, ELMO1, FAM43A, DNAH1, LTB, TSPYL5, TMEM54, RNASE6, TCL1A, OAT, SERPING1, ARHGAP15, H4C8, CPXM1, TMSB15A, SVEP1, C5orf46, RPLP0, ITGB7, CD4, LYPLA1, NCR3, MYLK, GMDS, SACK1D, PSMB8, TM4SF1, HOXC13, GNG2, RENBP, SCRG1, CD9, IL33, AMD1, IFI35, KRT6B, ADORA2A, ITGAX, PLAAT4, LST1, MMP25, COL11A1, ARHGAP9, SLC16A1, MARVELD3, CTLA4, CST3, ABCB1, POU2AF1, DNASE1L3, PLEK, LIME1, CD55, ADAMDEC1, MAP4K1, NR2F6, CDC42EP5, CNTRL, SPP1, ITM2A, AHCY, IFI44, SESN1, SLC29A3, RASAL3, SETBP1, TLCD3A, APOC1, LAMP3, JAML, CD48, C1orf53, KIAA1671, CALD1, KDELR3, PGM5, SH3TC1, ATP2A3, APOE, LRCH4, CAP2, ABHD11, SAP30, OVOL2, NR1H3, KRT16, FGR, TIMD4, UBASH3A, SHC4, GINS2, PLAC8, ACP5, FCRL3, CYP2J2, MBP, NCF1, GIMAP6, ZNF683, ANKRD37, MZB1, MAD2L1, ERRFI1, GPHRB, SKAP1, TRIM38, IL4R, ZNF750, ITK, GPR183, LAPTM4B, ENSA, MPZL2, CYBB, HK3, TMEM125, PTS, TNFRSF14, CH25H, JMJD7-PLA2G4B, NPL, CCNC, DGKA, DOCK2, SLC6A9, ERBB3, CXCL8, TNFRSF25, CMTM4, ACACB, WARS1, STC2, APP, CASP1, NMU, CACYBP, CD79B, SPI1, SHROOM3, ARRDC5, TNFSF13B, FOLR2, GMFG, TRANK1, FLNB, HLA-F, P2RY8, RGL1, DKK1, PYHIN1, EBPL, C1orf162, IL10RA, PTPRF, SLC40A1, LCP1, IRF1, PDLIM3, KRT7, CD72, MPC2, FAT1, LEMD1, NRXN2, CMAS, BTK, CBLN3, DENND2D, IFNLR1, LRRFIP2, LAMB3, LAMC2, JCHAIN, DDR1, PRF1, SYK, SHFL, PPIC, APBB1IP, ESRP1, POP5, TUSC3, CXCR5, PPM1M, FYN, IFI30, LSP1, N4BP2L2, EFNA1, ARHGAP30, GRAMD2B, HLA-DPA1, LOC728392, RPL39L, HLA-DQA1, KRT23, ACSL3, DSG3, TAPBP, ALDOA, IL6ST, PVALB, ZNF589, CD3G, KLRB1, CR2, CYB561, CXCL12, INAVA, PLEKHA2, DSG2, JUP, MICA, CHAF1B, TNFRSF17, GAPT, C7, IGLL1, STAT4, FBN2, CD40LG, SIDT2, SLC25A10, CD83, VASN, FCRL5, EIF4H, RGL4, TMEM140, ST3GAL5, CTSW, PTK2B, LRATD2, IL17RC, LGALS3BP, PREX1, LGALS9, ITGB4, CYBA, LPXN, TLR10, EPHB4, CST7, LTA, GAS7, PARVG, SLC1A3, SH2D1A, CD24, EVI2A, LOX, SRD5A1, CDS1, IL18BP, UQCRH, PLA1A, CD19, PRRG2, PSMB10, EGFR, PAQR4, BACE2, PTPRE, EMP3, SLC2A6, LY96, SOSTDC1, AZGP1, BRSK1, VEGFA, LYL1, PASK, SH3BP1, SLPI, NKG7, LAG3, LAT2, C3, LY9, SOX9, PTPRC, KRT81, CSF3R, PIK3IP1, CPZ, VWF, SLC29A1, MRPS17, SLC7A6, ESM1, NET1, MAN1C1, GIMAP2, CDH23, CLDN3, CDCA3, GJB2, EVL, CORO1A, CELF2, PAPLN, FAM53B, PCDHB2, GBP4, CDK14, EVPL, H2AC19, GZMK, ARHGAP25, CD40, RHPN2, TAP1, CCL15, GFPT1, GCNT2, IL18RAP, BANK1, TNFAIP3, CBLC, CITED4, CD37, CD52, GIMAP7, PTPN6, TNFAIP6, HLA-DMA, CD27, RASGRP2, H2AC8, CD151, NUB1, MFAP4, CHRM3, PYCR1, CYB5R2, LILRB4, P4HA2, FBXO32, COL10A1, TNFRSF1B, DENND1C, GLRB, CDH1, CDC42SE2, H2BC5, CCL22, RIPPLY3, PAQR8, TSC22D3, TPM1, TENT5C, HLA-B, KBTBD8, PPP1R18, SLA

Column: 41598_2018_29708_MOESM3_ESM.xlsx-Predicted_Target-Unnamed_2
Caption: proliferation, epithelial mesenchymal transition and cellular metabolism in triple negative tumors (Fig. 1b, Table **S2**)  Supplementary table 2
Genes (214): CD38, KLK7, CLDN23, CCNE1, GABBR2, CDC45, ALPL, BTG3, FGFBP1, LMNB2, GABRP, NCOA7, SLC2A6, SLC2A5, GPX7, SPOCK2, KRT7, SRD5A1, PELI1, IL7R, SLC16A1, DSG3, AIF1L, SOX11, HRCT1, SCPEP1, CYP26B1, MELK, ANLN, PRAME, CTSC, PLOD1, PIMREG, BUB1, ODC1, ACTG2, E2F2, SLC25A37, PKP1, PRC1, CDCA5, PRKX, RNF150, CD247, CKS1B, CXCL8, KIF1A, IGF2BP3, KRT81, UBASH3B, TCF7L1, VASN, LCN2, GPT2, SLC7A5, CXCL10, LAD1, CDH3, NCAPG, CD79A, SLC4A11, EGFR, MALL, CDCA7, CX3CL1, SACK1D, INAVA, EDN1, SOD2, KRT5, PDXK, RAD51AP1, COCH, CPA4, IL18BP, ATL2, E2F3, ANXA8, TNFSF13B, CBX2, TSPYL5, FOXQ1, CD163L1, CDCA8, CLDN1, LMO4, CXCL9, RDH10, RCAN1, PCOLCE2, ELF5, MSN, TNFRSF21, PLEK, LAMP3, CDCA2, NFE2L3, RHBDF2, YBX1, MMP9, OLFM4, CENPA, ZNF462, RBMS1, UCHL1, CYP1B1, ASS1, CHEK1, CEP55, TSPAN33, S100A9, PPP1R14C, LCP1, CREB3L2, DSC2, MMP7, SFRP1, MCM10, AURKA, TF, STAC2, DLX5, IGF2BP2, FERMT1, NDRG1, DEK, STEAP3, LDHB, FPR3, FAM171A1, TM4SF1, STAT1, SINHCAF, UGT8, CDK6, EPSTI1, GBP1, CD79B, ACTR3B, SHC4, NFIB, FOXC1, SLC5A6, NCK2, PLIN2, STOX2, RARRES1, GPM6B, PLA2G7, GTPBP4, SERPINE2, KIF20A, RRAGD, NXN, PRNP, TRPV6, TGFA, UBE2E3, NOTCH1, TYMS, RASD2, LYZ, ADAMDEC1, NUP62, FZD7, SEL1L3, ANXA1, CNKSR3, CENPN, MPZL2, HMGA1, IMPA2, SERPINB5, PSAT1, BAIAP2L2, SRGN, CSRP2, NFS1, SOX8, KRT16, ALKAL2, FSCN1, TTLL4, MID1, MMP12, UCK2, SIRPA, STIL, PSME4, CA9, FABP7, TMEM123, AQP9, PLCG2, GBP5, TRIM2, BCL11A, IRAK1, SOX10, DIPK2A, RNF145, APCDD1L, RGMA, CHST3, ART3, ALDH1A3, RUNX3, KRT6A, BIRC5, STMN1, PIM1, GCNT2, LPIN1, SKP2

Column: 41598_2018_29708_MOESM3_ESM.xlsx-Correlation-Gene
Caption: proliferation, epithelial mesenchymal transition and cellular metabolism in triple negative tumors (Fig. 1b, Table **S2**)  Supplementary table 2
Genes (202): CCNE1, CDCA8, CENPN, SLC2A5, FZD7, TYMS, GABRP, GPM6B, PCOLCE2, CHEK1, SLC4A11, SOX11, NCOA7, STAT1, ELF5, ANXA1, PLIN2, SLC5A6, NCAPG, PKP1, MCM10, SPOCK2, CDH3, GBP1, SRGN, STIL, LCP1, GPT2, CLDN1, ALDH1A3, RDH10, CXCL10, LYZ, DSG3, CTSC, TF, STAC2, EDN1, PRNP, CYP26B1, PLA2G7, UCK2, GABBR2, MMP9, SHC4, LMO4, NXN, SFRP1, CENPA, CPA4, TCF7L1, PPP1R14C, TMEM123, TRPV6, PRC1, SACK1D, PRAME, BTG3, ART3, CD38, FABP7, ACTG2, STEAP3, RNF145, LAMP3, STOX2, LMNB2, CEP55, BUB1, ZNF462, CDK6, OLFM4, PIM1, TSPYL5, E2F3, APCDD1L, MID1, RHBDF2, SLC7A5, NDRG1, CYP1B1, SLC2A6, AIF1L, STMN1, IL7R, INAVA, BAIAP2L2, CD79B, PSME4, SOX10, TRIM2, TSPAN33, CD247, ATL2, AQP9, BCL11A, DEK, NUP62, GBP5, SEL1L3, PELI1, KIF20A, NFE2L3, KLK7, HMGA1, PDXK, TTLL4, DSC2, CD163L1, SLC16A1, CNKSR3, ODC1, SKP2, DIPK2A, UBASH3B, RRAGD, ANXA8, CA9, MELK, NOTCH1, MSN, PSAT1, TNFSF13B, KRT81, ANLN, FPR3, SERPINE2, VASN, RCAN1, YBX1, PLEK, SOX8, TNFRSF21, ALKAL2, CHST3, KRT16, NCK2, CSRP2, SRD5A1, RNF150, CBX2, NFS1, CREB3L2, UCHL1, FAM171A1, CD79A, NFIB, ACTR3B, SERPINB5, RARRES1, RGMA, ADAMDEC1, LDHB, IGF2BP2, IMPA2, FGFBP1, KRT5, ALPL, CDCA2, FERMT1, LAD1, PLCG2, CLDN23, SINHCAF, RBMS1, SOD2, SLC25A37, UBE2E3, KIF1A, UGT8, CDCA7, CDC45, E2F2, SCPEP1, RASD2, GPX7, PLOD1, FOXQ1, GTPBP4, KRT7, RUNX3, MMP12, RAD51AP1, IGF2BP3, BIRC5, GCNT2, LPIN1, FSCN1, AURKA, TM4SF1, EPSTI1, MMP7, SIRPA, CKS1B, S100A9, PIMREG, FOXC1, PRKX, EGFR, IRAK1, CXCL9, HRCT1
